Source: Rummagene, which extracts columns of genes from supplementary tables. Genes are given as human symbols even where the study used another organism, and not in the table's order.

Genes (45): KERA, CD1E, THSD7B, DPEP1, BCL2L14, GPX8, RNF34, ABHD3, RAB27B, GLT8D1, CTPS1, SARNP, SEMA4A, MRC1, AUH, NOS1, CHGA, CADPS, CXCL10, BCL2L2-PABPN1, CTSS, RGS2, SCN3A, APOD, RBBP7, SLC12A2, CITED1, RCOR2, KCNJ8, NPTX2, NFIL3, ENOSF1, TMEM266, PPIF, GLIPR1, FKBP7, OTULINL, BAMBI, GLT8D2, MCM6, GDPD2, LHFPL1, SLC4A11, ACACA, PDE9A
Column: 12864_2024_10799_MOESM7_ESM.xlsx-OF_SOV_Upregulated-Unnamed_1

Genes (95): RASSF10, CDC14A, TOGARAM2, HOATZ, C11orf16, KIF6, SLC35D3, ZBTB41, TNFAIP8, EML1, LRATD2, CNTNAP4, NTN4, LRRIQ1, TRPM3, GAS6, GLB1L3, CREB3L1, BCAS1, NME9, RAP1GAP, SPHK1, CMIP, MORN3, DRC5, RNF157, CRACD, CFAP44, FLNB, SAXO4, CFAP263, DLG5, TTC21B, ACKR1, TCN2, LDLRAD4, AK9, CFAP45, PRDM16, EMP2, CIBAR2, DRC3, MOCOS, BARX1, CNKSR2, ZDHHC14, WSCD2, MSC, FKBP5, ARFGEF3, STAC, VWA1, KL, GLIS3, CARHSP1, SH3TC1, SPDEF, ROS1, IHH, TEKT1, IGF1R, NFIB, KRT7, KRT24, DNAH9, AKAP13, DCDC2, CDC14B, BTG2, KLHL14, KIAA2012, IL20RA, IRS4, TTC7A, SPEF2, RHCG, KBTBD12, IL3RA, STARD13, TRAF3, ZBBX, KIAA1671, TSKU, SLC67A1, ZSCAN29, TPCN1, HIRA, TPST2, SPMIP6, DNAH3, CLXN, VSIG8, CLIC5, CCDC13, SEMA3F
Column: 12864_2024_10799_MOESM7_ESM.xlsx-OF_SOV_Downregulated-Unnamed_1

Genes (6): PTGS2, SLC15A1, SLC5A1, EDIL3, IGFBP2, CADM1
Column: 12864_2024_10799_MOESM7_ESM.xlsx-UF_SOV_Downregulated-Unnamed_1

Genes (1121): LPAR3, NAA10, TMEM219, BTD, RAB20, ZNF689, RC3H1, RPLP0, SBNO1, MGST3, HIPK3, MDH2, ZKSCAN2, SERINC2, SLC7A6, DHRS11, NOL3, THUMPD1, PTPRU, BACH1, ITM2C, RASSF8, LGALS3BP, ZNF354C, MIGA1, EFCAB3, TMEM160, MAGEF1, TMEM205, TTC3, RPS3A, ROCK1, ABCA9, ATR, P3H3, NANS, ANKRD12, NIPBL, RPS15, FNBP1L, FKTN, ERCC6, N4BP2, RBL2, ATP5MC2, DDOST, BPI, PCSK1N, AVPI1, VASP, PRDX5, MAP3K20, ABL2, FMR1, SCTR, GUCY1A1, CLASP1, BAZ1B, RNASEH2A, GPIHBP1, F5, ANO10, WNT5B, FOLR2, LLGL1, UCP2, COL26A1, RPLP2, SELENOM, KLF10, KLF17, DCDC2B, MFAP2, BEND5, CAVIN1, PDGFRL, FXYD1, APOE, FABP5, FNDC1, CHID1, OXCT1, ALDOC, PSMD8, RPL26L1, CAPNS1, TNNI3, PCDH19, BRWD3, LAPTM4A, EPB41L2, VEZF1, TECR, PRNP, RTN1, PSMD4, HMOX2, FCGRT, FKBP10, JAKMIP3, STON2, SNTB2, ZNF852, MYO1D, AHCTF1, EMILIN1, CSKMT, POLR2G, HSPB6, CGGBP1, GBA1, NAA60, CCDC170, CYLD, FRS2, SEC61G, MYL3, CADM3, LOXL1, RABL6, ROPN1L, FZD2, C16orf89, TET2, GABARAP, IGFALS, MTARC1, SEC61A1, CTSZ, ANKRD17, PPP1CA, MARF1, CORO1B, KIRREL3, MRPL12, GPD2, ESS2, LRFN3, DKKL1, SORBS3, SOD3, STXBP4, DNAH6, RNF38, MRPL10, IL4I1, MED13, REL, GSTP1, RUNX2, FAM135A, ZNF638, PRRC2C, NUDT13, COL18A1, PSMD13, NELL2, TCF25, TIMP1, CFAP52, UHMK1, PDS5A, CARS2, JADE2, WNK3, H2AX, MRTFA, CEP128, KLHL28, SLC37A4, NAXE, ZMYM4, CEP350, SHOX2, UST, SCAND1, RPS28, SLC35C1, CLEC10A, IL11RA, NIPAL3, NUAK1, ZBTB40, UBL4A, RNASEK, MMS22L, USP45, SLC39A7, SLC25A46, LAMA4, NF1, MRPL52, RAC1, CAPN6, FCHSD2, MPV17L2, PKD2, DOCK4, UBXN6, TASOR2, NSMCE1, HYCC2, EIF4A1, PCM1, PHF23, TMEM59L, KPNA1, LGALS1, PRDX4, XPO1, RABEP1, ARPC3, HM13, NUDT7, ST6GALNAC6, FZD1, GASK1A, PDZD2, JUN, PRKDC, DLG1, MYBPC2, BCL7C, KDELR1, ARMC8, TTC36, RB1, SIVA1, KREMEN1, MRPS16, LRP3, GAN, TSC22D4, CFL1, TET1, TRIP11, MID1IP1, KIDINS220, CYP1A1, CSNK1G3, MAP1S, H1-10, PLCH1, RAB25, RND3, EIF2AK4, BZW2, PTGS2, NRM, ZNF318, ERN2, BRD10, TOR1AIP1, RPS4X, DKK1, P4HTM, TAGLN, CHORDC1, EMSY, SEMA6A, MRTFB, TACSTD2, RRAS, DYNLRB2, TWIST2, SGCB, DNAH10, TPSB2, PLCD3, SLC5A2, AREL1, PAK3, SLC25A5, RAB11A, ELF5, LRIG2, KRTCAP2, SLC16A11, VMP1, ARPC1B, H1-0, HGF, RGS7BP, DDX5, LZTS2, PRR5, PBRM1, HEYL, TTLL6, C1QB, PGBD2, WFS1, HSD3B1, MACROH2A2, ZNF677, PSMB2, HEG1, RAB11FIP2, GCFC2, TNFRSF11B, KLK5, ATP5PD, KATNAL1, SPCS1, ATF7IP, ASMTL, BAZ2B, RBMS3, SRCIN1, PTMA, RPGRIP1L, BTAF1, DMTF1, NUMBL, LMBRD1, DHRS13, NFKBIB, IGSF8, MRE11, PREX2, TUBGCP5, BLTP1, ECI1, RPS11, ARHGAP20, FBXL20, CDC42BPA, IFT56, REV3L, TXNIP, EIF4EBP1, G6PD, TAOK1, S100A13, CAPRIN2, USP37, NKTR, SAMD11, RHOB, GPX3, CPZ, RSPO1, NDUFV1, RESF1, COX4I1, FER, RFX3, NLGN3, MRPL27, MPC2, IL1R1, ZSWIM6, ASH1L, HECTD2, NBEAL1, SLC22A16, ATP5ME, YIF1B, PSME4, MDN1, ASPN, SLC50A1, SPICE1, GYG1, ATP7A, AK2, PRDM5, NDUFA2, SOS2, SIMC1, LTBP2, ZNF414, ACACB, RMND5B, GPD1, CHST7, MBTPS2, KDM7A, DIP2B, RUFY3, GALK1, MTFP1, GPATCH2L, WNT4, ADGRB2, DHRS3, PSMB8, BSG, FGFR2, DES, SECISBP2L, PSPH, BBX, DHTKD1, BIRC2, COMMD1, SMARCD3, KANSL1L, TMEM130, KAT2B, EFEMP2, APH1A, MRPL43, SPG11, SF3A2, CFAP65, DEXI, PTK7, SPATA2L, CHMP2A, IFT172, ZNF397, NACAD, NDUFS4, KIAA0232, DYDC2, NUDT22, PSMB1, EVL, TIPE2, QSER1, ITPKC, AP4E1, UQCRQ, CHMP4B, COX5A, MON2, IFRD2, SLC25A3, DNAAF11, SGCE, SHISA5, NGEF, BMPR2, FGD6, UBN2, BCKDHA, GPR137, P4HB, VAMP5, STX8, PFKL, TRIP6, SLC25A39, SMAD3, MCTP1, SLC39A3, SCAF1, SREK1, CFD, ZNF154, ZNF354B, MDC1, CFAP97, LATS1, HS3ST1, SLC30A1, APAF1, HOXA10, TRIM33, IFI30, MFGE8, PFN1, CLEC3B, CACNA1S, EMC9, NDUFS5, TGM3, ALMS1, ADI1, EXOSC4, BIRC6, LRP4, DBI, PLCL2, RPS12, DMXL1, YTHDC1, MEF2A, RACK1, TEX264, HYDIN, ZDHHC17, CASP8AP2, MT-ND6, CATSPERD, CCDC39, MT-ND5, KIFBP, ITPR2, ISYNA1, TSPO, C1QC, ACADS, CTNNAL1, PRKAR1A, CDT1, OBSL1, GCNT3, SLITRK3, ZNF664, NFKBIZ, RFTN1, GPAM, PKDCC, OTUB1, VAC14, DSC2, CLIC1, KANK1, PODXL2, CMC2, TTPAL, LTBP1, ZNF622, ESYT3, ACBD6, PDCD4, ELK4, FUZ, ATP5F1D, XRN1, CDK2AP1, SCAF11, PSMD14, ZNF248, MRPL14, RAVER1, RPL19, RASA3, CREBRF, SMG1, DSG2, SSC5D, RALGPS2, SLMAP, RBM14, SEMA3C, NR2C2, MBTD1, MACF1, SHC4, RRP8, HSPA4L, TUB, KLK7, PRPF3, SPOPL, UTP20, CPLANE1, SLC5A3, RPL29, ERGIC3, MED14, DPT, MAP4K3, GOLGA4, THBS1, RIF1, NDUFA3, SDF2L1, MYH7B, GOLIM4, EEF1G, TNFSF12, EIF3G, NDUFB9, NR2F6, PTDSS1, MMP23B, ADAMTSL3, INTS6, CD101, AAMDC, SHCBP1L, CCDC40, C1QTNF6, RBM15B, PSMC3, PTPN21, USP34, WFDC1, ZNF585B, ZNF331, AK7, SIPA1, SSR4, FHAD1, CLEC4F, PLCG2, RALGAPA1, EIF3D, KDM1B, CHST2, MRPL11, PAFAH1B3, SENP1, PPP1R14A, SMIM12, SLC17A5, PTGER4, GPSM3, KLHL8, WFIKKN1, ZEB2, TMEM258, RASA2, SLC7A9, TPGS1, PDLIM5, C19orf44, DOCK5, NEB, ANKRD44, VPS13B, RPS3, SRI, SGO2, DNAH5, MRPS18A, CCP110, DIPK1B, TMED2, CKAP4, PDP1, COL5A1, DRC1, ACTN3, SESN3, MYG1, RUNX1T1, GLRX5, TSSC4, PPP1R15B, CLDN4, B3GNT2, RICTOR, HSD11B2, HIPK1, SMDT1, TPPP3, SHARPIN, PLBD2, GFOD2, COL6A1, CEP104, CHCHD5, EML6, NCOA1, HSD17B8, HHIPL1, CEP85, PELP1, NTAN1, SCUBE2, NOP53, IGFBP4, CCDC22, ANGEL2, KCNB2, PLSCR3, PSME1, CCDC146, APOM, RPS27A, CAPN1, SIX4, ARID4B, BLVRB, PHC3, FNIP1, MPDZ, CASP3, CCNT2, FANCM, NDUFS8, RYR2, CD74, NDUFB6, TMEM45B, RFX8, DNAJC13, CACNA2D1, OPA1, EIF5AL1, ZNF507, MIB1, SLC25A6, UQCRH, JPT1, COMTD1, TREX1, RPS8, PER3, MANF, FIBP, ACTG2, GPRC5A, ANKRD28, ZCCHC14, SORCS2, KDELR3, DCAF17, OGA, EEF2, CD320, CHD9, CFAP157, GAS2L2, RAB2A, GNB2, RPS17, ANO4, LRRC24, C9orf72, BBLN, MRPL28, SGCD, YIF1A, TMEM245, RPS21, TMEM39B, SLC68A1, SPATA24, EEA1, AHCYL2, MAPK8IP2, INSR, CYBA, LONRF3, BUD23, MGA, EVI5, ITCH, FAT3, GRN, ARHGEF6, SLC25A37, NAA16, SLC4A7, DBNDD2, TMEM223, CLOCK, ELOB, AKAP4, SEMA3D, CSNK2B, GAPDH, HERC1, PLD3, IL1A, STK16, HEATR5A, TDP2, BICC1, PHB2, HADHA, KLK4, ARL2, THAP4, EDN1, CST6, GALNT6, CTTN, PSME2, RPL27, KHDRBS3, TSPAN3, ERF, SELENOW, ARL6IP5, CFAP57, IDUA, PEX14, PIKFYVE, GYPC, ZNF593, MMP14, FAU, CFAP210, COPS6, RPL8, ZNF333, C1QTNF2, UBE2M, OGFR, KLK6, CLPTM1, PPIB, TBL3, CYB5R3, STOX1, DNAJC22, USHBP1, PUS10, GNE, ABCG2, C4BPA, NCKIPSD, DNAJB5, PTPRD, PIK3CA, PSD, CALM2, CNOT12, LMO4, RNF187, RC3H2, PSMB4, PBLD, LSM4, RBM42, ITGA1, ASPSCR1, ZBTB44, DTYMK, IGLON5, CD81, ATAD2, KCNG1, ARSA, SEC11A, PPIP5K2, SF3B1, ATP5MC3, PIGO, SREK1IP1, STRN, NHLRC2, AIF1, MICOS13, SP1, LYPLA2, LAMB2, PAN3, NFAT5, BRWD1, COL4A2, TNRC6A, COG3, ATP6V0D1, ALG12, ZMAT3, MAP3K1, DEK, EMC10, MXRA8, ZNF654, PAGR1, EHD1, PHLPP2, CD248, NTMT1, NRIP1, TUFM, MFAP4, INTS2, RBBP6, MAP3K2, OARD1, TAF2, APOA1, TMEM132A, CHPF, HECTD1, LGI1, C1QTNF5, SOS1, AHSG, ATP5MJ, ANKRD22, APPL1, ZYG11B, CEP170, COPZ2, MYL6, TMEM11, SRSF9, ATG2B, OLFM2, ZKSCAN8, NSUN6, SNU13, PDS5B, FHIP2A, MYCBP2, JMJD1C, PHACTR4, HTRA1, ZNF692, MPEG1, TNFSF13B, LRRC43, KIF27, LMO1, SLC45A1, RPS18, ARSJ, SON, NPHP3, TFAM, BPTF, HMOX1, SHROOM4, CFAP43, MVB12A, L3MBTL3, SH3PXD2B, MRPL2, MRPL37, TPRA1, HNRNPA0, ZMYM6, MAP2K6, MSRB1, PHF20L1, ERH, SSR2, NOB1, PQBP1, CHST14, RABAC1, GNG11, UQCC2, NPY1R, SERPINE2, HCFC1R1, TUBA8, TCF23, SYNE1, GRHL1, MYBL1, IL2RB, CRABP1, NME4, TNNT1, SPAG9, CILP, MALSU1, SLC75A1, ZDHHC12, PTGR3, RALY, FSCN1, XRCC1, PPM1J, NCOA7, CAMKK2, TOMM22, UQCRC1, DENND4C, MTR, TGFB1, FUBP1, TPI1, TRAPPC5, SACK1B, RPS5, SCML2, S100A11, AGO4, TRPM7, FAT4, AFF4, TTC21A, FBXO11, PRIMPOL, PTCH1, SMC1A, METTL26, COL6A2, IGSF10, MTBP, MAPK8IP1, ZBTB25, ZGPAT, FANK1, RASA1, BAIAP2L2, IVNS1ABP, HOOK3, SFSWAP, ATP6V1F, PSMB7, ARHGDIA, UXT, TRMT1L, ERO1B, NUP153, SYNPR, CNDP2, MGAT1, EP300, UBE2L6, KYAT3, RAI2, FLYWCH2, GEMIN5, PFDN1, GLMP, AEN, PDIA5, NUDT2, PAQR4, CFAP61, B3GAT3, MEST, MAP1B, PLPP7, COPE, MRPL54, PCOLCE, CCDC82, LENG9, DXO, CTDSP1, COX6B2, MPG, EDF1, ASS1, PARVG, MYSM1, MED12L, YOD1, NUP210L, LCNL1, GIPC1, PGAM4, KIF3A, CAPG, NOTCH2, SPINT2, SUCLG1, FCHO2, SRPK1, AMDHD2, CFAP53, BDP1, VWA3A, DRAP1, USF3, NUCB1, LRRN1, PSMA2, RPS20, TMEM127, UBXN7, CCDC186, LMLN, PPIL1, AKAP11, THAP5, ZBTB39, ATM, AP1B1, CUX1, GOLGB1, IL1RAP, ASB9, INPP4A, NDUFB7, LNX1, THY1, PYGB, SH3GL1, OXLD1, PSMB5, C1QA, ARMC3, BAD, PIGS, QKI, ZFYVE16, UTRN, EEPD1, PRR7, NOD1, NIN, B3GALT4, TCP11L1, PCF11, RTN4RL1, IRF2BP1, TAF10, GPSM1, AIFM2, EXOSC7, CST3, SLK, MAP3K21, LNPEP, EIF3I, TMED1, TMX1, ZKSCAN1, TRIM36, NOSIP, JOSD2, RPS6KA5, S100A16, EDEM3, ATOX1, RPLP1, AP2A1, DNAI3, MNS1, RPL28, C11orf24, SDF2, RORB, MYO9A, TWF2, VNN1, LRP10, ZNF358, ATRX, DNAJC10, ZBED6, BAX, SENP2, CDC27
Column: 12864_2024_10799_MOESM9_ESM.xlsx-All_DEGs_both_directions-Additional_Table_6_Genes_present_in_Venn_diagram

Genes (118): MOCOS, BCAS1, ROS1, GAS6, ABHD3, CLIC5, RAB27B, PPIF, RAP1GAP, DCDC2, ARFGEF3, DRC5, KLHL14, NME9, SLC67A1, PDE9A, CDC14A, SAXO4, TCN2, KBTBD12, ZDHHC14, TOGARAM2, GLB1L3, CMIP, SEMA3F, TNFAIP8, ACACA, TRAF3, ACKR1, WSCD2, BAMBI, SPMIP6, ZBBX, EMP2, AKAP13, BCL2L14, NPTX2, STAC, CLXN, KIAA1671, CADPS, KIAA2012, GLT8D2, LHFPL1, CTSS, THSD7B, APOD, KL, CFAP263, CFAP44, TPST2, MORN3, IL3RA, GLT8D1, TMEM266, VWA1, SLC35D3, IHH, SPDEF, TTC21B, CXCL10, CIBAR2, FLNB, KRT24, RCOR2, CHGA, KERA, SLC12A2, SH3TC1, NFIB, RBBP7, SARNP, ZBTB41, MRC1, CNTNAP4, MSC, SPHK1, STARD13, VSIG8, SLC4A11, CTPS1, FKBP7, SCN3A, BARX1, IL20RA, MCM6, SEMA4A, CNKSR2, HOATZ, RASSF10, TSKU, HIRA, AUH, NOS1, GDPD2, FKBP5, TTC7A, PRDM16, ENOSF1, CARHSP1, GPX8, DRC3, LDLRAD4, OTULINL, SPEF2, RNF34, TEKT1, C11orf16, KIF6, CDC14B, LRATD2, BCL2L2-PABPN1, KRT7, CREB3L1, LRRIQ1, EML1, CRACD, RHCG
Column: 12864_2024_10799_MOESM9_ESM.xlsx-All_DEGs_both_directions-Unnamed_1

Genes (22): TRPM3, DNAH9, CD1E, GLIS3, NFIL3, RNF157, DNAH3, CFAP45, RGS2, AK9, NTN4, DLG5, CCDC13, CITED1, KCNJ8, TPCN1, IGF1R, DPEP1, ZSCAN29, IRS4, BTG2, GLIPR1
Column: 12864_2024_10799_MOESM9_ESM.xlsx-All_DEGs_both_directions-Unnamed_2

Genes (1141): CHORDC1, RABL6, RIF1, SLC39A7, ZSCAN29, MTFP1, C4BPA, COMTD1, G6PD, EVL, IFT56, MMP23B, CMC2, MYO1D, DNAH6, SPATA24, TREX1, HTRA1, GBA1, ABCG2, APOE, DDOST, NELL2, APH1A, TNRC6A, CTTN, SLC7A6, SHC4, ANGEL2, LENG9, RNF38, TET1, AP4E1, AGO4, GPRC5A, EMILIN1, C16orf89, ALDOC, PAQR4, NFIL3, LAPTM4A, TPSB2, NIN, BAD, LGI1, MFAP2, NCOA1, JMJD1C, CDT1, BBX, NTN4, ZNF331, PPP1R15B, KDELR1, PSMB7, BRWD1, ARSA, CALM2, ARMC8, EMC10, SPATA2L, ARL2, ZBTB39, PSPH, RPS18, GLIPR1, IL4I1, SESN3, KATNAL1, LAMB2, ITGA1, PKDCC, CSNK1G3, AREL1, CFAP57, EEF2, RNF187, KIAA0232, MPDZ, YIF1A, ANO10, LMLN, KCNG1, AK2, CD101, HMOX1, FXYD1, DOCK4, S100A13, RC3H2, ARHGAP20, MAP3K2, RASA2, ERH, ANKRD44, TMX1, RPL19, RPS11, BIRC6, ISYNA1, DYNLRB2, PAGR1, STX8, GNE, MAP1S, KIF3A, BRD10, RPL29, CAPN6, SGCE, MFAP4, ZNF414, AKAP11, NANS, FGD6, RFTN1, CADM3, OBSL1, PRR5, RAVER1, LGALS3BP, TCP11L1, LMO1, DMXL1, AEN, AHCYL2, PAFAH1B3, TWIST2, BIRC2, NSMCE1, RPLP2, ECI1, SLITRK3, RALGAPA1, ZKSCAN1, BBLN, AP2A1, F5, CUX1, CFAP43, RRP8, USP37, PLBD2, TSPAN3, CLASP1, OARD1, EXOSC4, ATR, SLC5A3, NUDT22, FKTN, EXOSC7, MDN1, GEMIN5, TUB, ZNF318, MNS1, ZNF593, NOL3, CCDC82, CSKMT, PRKDC, USHBP1, ASS1, LRFN3, CAPG, DNAJC10, PLCH1, IL1R1, NTAN1, DLG5, DKK1, AP1B1, PDZD2, VASP, DNAH3, RBBP6, SIVA1, ITPR2, PPM1J, NTMT1, RC3H1, CGGBP1, HEYL, CCP110, SIMC1, MRPS16, GLRX5, THY1, RUNX1T1, RFX8, RNASEK, MCTP1, VNN1, COL6A2, FBXO11, GOLIM4, TTC21A, GSTP1, TNFRSF11B, NAA60, FANCM, XPO1, TRIM36, DNAH10, QSER1, REL, MBTPS2, ZNF677, PRDX5, TMEM258, KDM7A, ACADS, C1QB, TPI1, KCNB2, SREK1, LNX1, SF3B1, KLK6, IFI30, IVNS1ABP, AMDHD2, LRRC24, KDM1B, LRP3, ITPKC, EP300, ZNF689, CD81, MID1IP1, MACROH2A2, PDCD4, SYNPR, RUNX2, CHCHD5, SLMAP, NUDT13, DNAAF11, B3GNT2, RRAS, HYCC2, SSR4, UQCRH, DNAJC13, SMARCD3, PRKAR1A, HEG1, CKAP4, ZNF664, RICTOR, CPZ, MAPK8IP2, RPL28, SHCBP1L, DEXI, NBEAL1, SCAF1, PFN1, IRS4, PSME2, DHRS3, CNDP2, REV3L, PAN3, ERCC6, TTPAL, BLTP1, DHRS11, TSPO, GAN, TMEM219, PFDN1, TMED2, DXO, GPD1, NDUFS4, SLC22A16, JUN, SPICE1, SMG1, HIPK3, L3MBTL3, RPL26L1, CLOCK, H2AX, HSD17B8, UHMK1, PSMB2, NIPAL3, NDUFA3, KLHL8, DKKL1, PGBD2, NDUFB6, FRS2, TGFB1, NDUFS5, KANSL1L, CYP1A1, TOR1AIP1, ZNF248, ERO1B, SFSWAP, USP34, UXT, AKAP4, NPY1R, FGFR2, DHTKD1, GPD2, COPE, TBL3, FAT3, KREMEN1, TMEM223, COPS6, CAMKK2, LRP4, GNB2, FLYWCH2, PIGO, PHC3, ITM2C, GPSM3, PSMB8, CFAP157, NCOA7, ZMYM4, HADHA, TUBA8, TDP2, ALG12, FCGRT, CASP3, NRM, SLC25A37, LNPEP, ERN2, PDLIM5, ESYT3, EMSY, CHMP4B, ZNF358, CASP8AP2, SACK1B, FUBP1, SIPA1, LZTS2, RPS21, NUDT7, NGEF, SLK, SCML2, RGS2, BDP1, RPS20, ITCH, IL1A, MXRA8, KHDRBS3, TIMP1, HECTD1, ATP6V0D1, TGM3, MT-ND5, MFGE8, GAPDH, ERGIC3, CFAP53, BPI, SERPINE2, HSD3B1, DNAJC22, TAOK1, KIFBP, NR2F6, WFIKKN1, ESS2, FOLR2, PIKFYVE, MYH7B, ATG2B, TAGLN, IFT172, SHARPIN, LMO4, SCUBE2, SPINT2, RMND5B, ANKRD12, CHID1, PTCH1, ZMAT3, TET2, RAB25, PLSCR3, JAKMIP3, ZKSCAN2, MGA, CEP350, PHB2, MAP3K20, GOLGB1, CARS2, PGAM4, DSG2, EHD1, USF3, S100A16, RHOB, MRTFA, MPEG1, RASA3, TPPP3, ZNF354C, CFAP65, MMS22L, ADAMTSL3, ARID4B, IGLON5, EDEM3, RPS3, SENP2, N4BP2, GIPC1, EPB41L2, NDUFV1, NUP153, FUZ, YOD1, TECR, UBXN7, SLC17A5, PSMC3, RALY, TNNT1, SELENOM, COL5A1, COL26A1, MRTFB, CACNA2D1, CHD9, TMEM245, CCNT2, IL2RB, LGALS1, STOX1, TNFSF13B, LSM4, IGSF8, CATSPERD, ACTN3, TPGS1, RAB11A, PRIMPOL, CLEC4F, PSD, GLMP, FHIP2A, DCAF17, RAC1, OLFM2, DSC2, RB1, TNFSF12, CSNK2B, DEK, MYCBP2, SLC50A1, PEX14, MED13, DPEP1, MPC2, NAXE, CTSZ, SLC30A1, IGSF10, NUAK1, SOS1, COX4I1, ZNF585B, MRPL52, KPNA1, DNAJB5, MPV17L2, CHST7, RSPO1, PFKL, IL11RA, UTRN, BAIAP2L2, ZYG11B, RPS27A, DYDC2, PTPN21, CFL1, PRNP, WNK3, PCF11, NACAD, GRN, TMEM11, SLC7A9, ZDHHC12, TSSC4, MALSU1, ASMTL, SLC25A5, EIF4EBP1, MRE11, COL6A1, ARPC1B, CCDC22, TSC22D4, UQCC2, HIPK1, ZNF333, BTAF1, SRSF9, PSMD13, NRIP1, ZNF638, PKD2, SDF2L1, DPT, UBE2M, CEP170, GRHL1, TACSTD2, MIGA1, EIF2AK4, RPLP1, ASH1L, CAPNS1, PDP1, IGFBP4, PTPRU, CEP85, PDS5A, NCKIPSD, EIF3D, ATP5MC3, HOXA10, ZBED6, CHST14, PLCD3, SH3GL1, APAF1, MAP3K1, LOXL1, SLC25A39, NOTCH2, PCM1, AHCTF1, YIF1B, SLC25A46, PCOLCE, VPS13B, MAGEF1, SLC37A4, DNAH9, C1QTNF6, DBNDD2, HNRNPA0, IRF2BP1, MYL6, SENP1, GLIS3, ZFYVE16, MTR, CEP104, FBXL20, S100A11, ADI1, FMR1, MYO9A, HM13, MAP1B, LLGL1, FKBP10, MDH2, LYPLA2, TMEM132A, PIK3CA, CYB5R3, APOA1, MED12L, RPS15, KLF17, MYL3, TNNI3, CAVIN1, PRR7, XRN1, CNOT12, AFF4, KDELR3, TXNIP, EEPD1, RPLP0, RUFY3, CEP128, BZW2, ZSWIM6, ZNF397, NEB, H1-10, HMOX2, SPCS1, EML6, DIP2B, NDUFA2, SGCD, HOOK3, PPP1CA, HSD11B2, HYDIN, PSMB4, EEF1G, SYNE1, VAMP5, CAPN1, MAP4K3, ATAD2, RYR2, CLEC3B, CHMP2A, GPIHBP1, LAMA4, PCSK1N, ARSJ, AHSG, PRDM5, LMBRD1, C1QTNF2, ADGRB2, ZNF654, DRC1, RND3, ROPN1L, DNAI3, THAP5, CFAP61, ATF7IP, RPS28, PTGR3, COX5A, PTMA, KLK5, RPS3A, THBS1, LRRC43, COPZ2, IFRD2, SMDT1, COL18A1, UBL4A, KAT2B, MEF2A, TMEM59L, NAA10, PBRM1, MAPK8IP1, THUMPD1, PODXL2, ANKRD17, GABARAP, TCF25, PRPF3, NAA16, CAPRIN2, INPP4A, SGO2, LTBP2, FNDC1, WFDC1, SORCS2, C1QA, ZKSCAN8, DRAP1, SERINC2, BPTF, TOMM22, ABL2, MTARC1, DDX5, RALGPS2, FAT4, MYBPC2, SH3PXD2B, PSMB1, PER3, CCDC146, CCDC186, SLC5A2, FANK1, GCFC2, BCKDHA, XRCC1, KLK4, PHF20L1, UQCRQ, FER, PHF23, SPAG9, SRI, CTNNAL1, TWF2, RAB20, AVPI1, P4HB, B3GALT4, MRPL43, HGF, TMEM205, PLD3, LPAR3, PQBP1, JOSD2, METTL26, RABEP1, SEC61G, GCNT3, NF1, INTS6, TMEM160, P4HTM, TRIP11, HEATR5A, ATM, RAI2, KANK1, CRABP1, GPX3, PREX2, BRWD3, TMEM130, GAS2L2, INSR, GALK1, TCF23, ARMC3, RTN1, SIX4, MPG, MSRB1, MRPL54, NUP210L, COL4A2, CYLD, PRRC2C, SLC35C1, BSG, CORO1B, RBM15B, UBN2, ACBD6, ZBTB40, MVB12A, CD320, IL1RAP, SLC39A3, ROCK1, SSR2, MDC1, IGFALS, STK16, STRN, C9orf72, RPL8, MRPL37, RTN4RL1, KLF10, EFEMP2, SPOPL, WFS1, CTDSP1, CACNA1S, PSMD14, IGF1R, KIRREL3, ACACB, CFAP210, RORB, C11orf24, UTP20, BCL7C, FSCN1, TUBGCP5, SMC1A, VEZF1, MRPS18A, CCDC40, PLPP7, EEA1, SUCLG1, LRIG2, CCDC170, ZNF154, NFKBIZ, ALMS1, COX6B2, TEX264, PLCG2, AK9, DMTF1, UBXN6, PTPRD, OGFR, ZCCHC14, ELF5, SREK1IP1, MARF1, PTK7, TTLL6, PHACTR4, ANO4, LTBP1, SMAD3, MED14, DHRS13, ATP7A, PAK3, TRIM33, MYSM1, HCFC1R1, CLIC1, ATOX1, GNG11, SNU13, RAB2A, SCTR, DCDC2B, GASK1A, FHAD1, HERC1, STON2, SBNO1, GPATCH2L, CITED1, FNBP1L, CDC27, MYBL1, RABAC1, SDF2, CLPTM1, H1-0, BACH1, GPSM1, SF3A2, SEMA3C, RBL2, RFX3, TASOR2, PPIL1, GPR137, ANKRD28, INTS2, SLC4A7, MANF, SEC11A, PPIB, ZGPAT, PLCL2, CILP, MRPL11, TMEM45B, LONRF3, P3H3, TRPM3, RASSF8, NOD1, PPIP5K2, SORBS3, PARVG, MRPL12, C1QTNF5, NUDT2, ATP5ME, SMIM12, PDIA5, KYAT3, TUFM, SLC75A1, ZNF507, ATP5MJ, PBLD, ARPC3, B3GAT3, CDK2AP1, PSMD4, CLDN4, DES, BUD23, ANKRD22, ST6GALNAC6, QKI, RPS6KA5, MMP14, ZDHHC17, BAX, PSME1, SECISBP2L, ATP5MC2, APPL1, NFAT5, MRPL28, TFAM, RPS8, SLC45A1, WNT4, TPRA1, LRP10, MRPL2, JADE2, VWA3A, SRCIN1, USP45, FAU, CFAP52, OGA, RBMS3, GYG1, CCDC39, OXCT1, NME4, OXLD1, RASA1, NOSIP, NR2C2, FNIP1, THAP4, PELP1, TAF2, APOM, ACTG2, TAF10, AAMDC, PUS10, DBI, RBM42, SNTB2, DENND4C, KRTCAP2, CLEC10A, GALNT6, C19orf44, EIF3G, MON2, KIF27, SLC16A11, CFAP45, TRIP6, CFD, NKTR, LATS1, RPGRIP1L, WNT5B, ZBTB25, SHROOM4, CYBA, UCP2, NHLRC2, KIDINS220, BEND5, ASPN, HSPA4L, ZNF692, AK7, ZBTB44, YTHDC1, AIFM2, PSMD8, KLHL28, JPT1, PIGS, C1QC, PHLPP2, NFKBIB, COMMD1, ASPSCR1, MBTD1, PSMA2, CREBRF, EVI5, RAB11FIP2, DNAH5, ZNF852, MGST3, IDUA, GFOD2, RGS7BP, KCNJ8, TRMT1L, NUMBL, ELOB, SHOX2, SLC25A3, HECTD2, CCDC13, MRPL10, BTD, NOB1, LCNL1, MEST, CHST2, KLK7, CPLANE1, PYGB, NDUFB7, MT-ND6, MIB1, EFCAB3, NDUFS8, PCDH19, ZNF354B, HSPB6, SCAND1, RPS4X, RPL27, DIPK1B, ELK4, TTC3, ATP5F1D, FABP5, GOLGA4, NPHP3, BLVRB, RPS12, MAP2K6, EMC9, SPG11, LRRN1, EIF3I, PTDSS1, SEC61A1, TTC36, SCAF11, TRAPPC5, PPP1R14A, BICC1, ZEB2, MRPL14, CD248, NIPBL, OTUB1, ATRX, TMEM39B, MTBP, SSC5D, COG3, FIBP, RNASEH2A, TMED1, RNF157, PSME4, STXBP4, EIF5AL1, RPS17, ARL6IP5, RACK1, UQCRC1, ZNF622, UST, CFAP97, MRPL27, EDN1, CD1E, CST3, ARHGEF6, SEMA3D, FAM135A, GYPC, TIPE2, ATP6V1F, ASB9, CHPF, HHIPL1, MICOS13, VMP1, ABCA9, BAZ2B, PDS5B, EIF4A1, FCHSD2, GUCY1A1, NUCB1, TRPM7, NLGN3, PSMB5, MGAT1, RBM14, RESF1, POLR2G, MAP3K21, DTYMK, SP1, ZMYM6, BMPR2, EDF1, ATP5PD, SON, MACF1, TMEM127, HS3ST1, CDC42BPA, CD74, FZD2, MYG1, BTG2, PTGER4, SGCB, SRPK1, NDUFB9, SOS2, RPS5, PRDX4, SHISA5, ARHGDIA, OPA1, FZD1, SLC68A1, DOCK5, SELENOW, TPCN1, ERF, NOP53, NSUN6, DLG1, VAC14, SEMA6A, SAMD11, FCHO2, GPAM, SLC25A6, SOD3, AIF1, BAZ1B, UBE2L6, PDGFRL
Column: 12864_2024_10799_MOESM9_ESM.xlsx-All_DEGs_both_directions-Unnamed_5

Genes (13): FOXO1, CASP3, PTGS1, FOXO4, BAD, THBS1, ITGA2, PTGES, HIF1A, WIF1, TNFAIP6, IL1R1, PTGS2
Column: 12864_2024_10799_MOESM10_ESM.xlsx-Time-dependent_effect-Additional_Table_7_Relative_Gene_Expression_RGE_of_all_candidate_genes

Genes (14): HIF1A, PTGS2, ITGA2, BAD, TNFAIP6, TGFB1, FOXO1, PTGS1, CASP3, FOXO4, WIF1, PTGES, THBS1, IL1R1
Column: 12864_2024_10799_MOESM10_ESM.xlsx-Feeding_effect-Additional_Table_7_Relative_Gene_Expression_RGE_of_all_candidate_genes; 12864_2024_10799_MOESM10_ESM.xlsx-Superovulation_effect-Additional_Table_7_Relative_Gene_Expression_RGE_of_all_candidate_genes

Paper: PMC11657856 (part 2 of 2)
